Paper: PMC10081333
Source: Rummagene, which extracts columns of genes from supplementary tables. Genes are given as human symbols even where the study used another organism, and not in the table's order.

Column: media-18.xlsx-Sheet1-Unnamed_2
Caption: of these analyses compared to those with sexes combined. This resulted in 31 genes (**Table S12**)  Table S12. Ortholog prediction scores and known disease associations for co-regulated genes. Drosophila-human ortholog prediction scores, generated using Drosophila RNAi Screening Center Integrative Ortholog Prediction Tool (DIOPT) and Online Mendelian Inheritance of Man (OMIM)-derived known disease/phenotype associations and corresponding MIM numbers. Subset of 31 Drosophila genes co-regulated with brm, osa, and/or Snr1
Genes (75): ALPG, ALPI, ALPL, ALPP, AMY1A, AMY1B, AMY1C, AMY2B, ASS1, ATG13, AZIN1, AZIN2, CEP250, CROCC, CROCC2, DHRS11, DHRS12, DHRS13, DHRSX, GBA1, GLCE, HDHD3, HPGD, INTS12, KIF17, KIF3A, KIF3B, KIF3C, LALBA, LIPA, LIPF, LIPJ, LIPK, LIPM, LIPN, LYZ, LYZL1, LYZL2, LYZL4, LYZL6, MIOX, MTHFS, MYRF, MYRFL, NANP, NRDE2, ODC1, PEX11G, PKN1, PKN2, PKN3, PRKCA, PRKCB, PRKCD, PRKCE, PRKCH, PRKCQ, RDH11, RDH12, RDH13, RDH14, RDH8, SLC3A1, SLC3A2, SPACA3, SPACA5, SPACA5B, ST20-MTHFS, SYN1, SYN2, SYN3, TRAPPC2, TRAPPC2B, TSEN2, WWOX
